Paper: PMC11117346
Source: Rummagene, which extracts columns of genes from supplementary tables. Genes are given as human symbols even where the study used another organism, and not in the table's order.

Column: animals-14-01465.nxml-Table_2-Genes
Genes (8): AKT1, CCND2, CDK4, CYP19A1, HSD3B1, NTRK2, RPL19, STAR
